Gene lists read by software from the paper's tables and supplementary files (Rummagene). Names were converted to human gene symbols, whatever the organism studied; row order is not kept.

Genes (259): TMEM43 PRKCB C2 S100A4 CAMLG GNA13 CASP8 NCAPH PSRC1 MAP3K8 BAK1 PDIA5 MED13L PIM1 AKAP12 MAP4K1 ERCC1 POLR3E PPP4C FUCA1 CCNE1 PPT1 ENG PRRX2 CCN2 C9 TNFRSF9 PDCD6IP PIK3R4 SREBF1 HS3ST1 RUNX1 UBL3 THBS1 GART SERPINB9 AK1 LMO3 TERT RPS6KB1 GJB3 IRS1 NFKB2 YES1 EGR3 GMNN CHIC1 ADRB2 F5 GTF3C2 ACTB TTK LGALS3 MYL4 SOD2 C1QC FOSL1 TCF7L2 MPDZ AFP SGK1 RB1 XRCC5 MMP9 SMURF2 DLGAP1 SIAH1 TYMS CCND3 RBBP7 CCNB1IP1 TMED7 UPP1 BCL2L1 MAP2K4 EPHA2 GDF15 BNIP3 F11R KSR1 MAP2K1 MOCOS SLC2A1 MMP2 BOK PMM1 FERMT2 MTDH HSPA1L E2F8 TBL1X PPP5C CNN2 PEG10 PPIC OSGIN1 MCM5 CASP6 BMP1 IGFBP5 SLC19A1 IER3 MAP4 ASXL1 SNAI1 ACSL3 GRK3 ITGA2 PRKCZ DAPK3 TANK SLC19A2 HSPB1 IL1A CCNL1 FIGNL1 MDM4 PTPN1 UHRF1 ASF1B MCL1 ING3 PLPBP DNASE1 MAPK3 CARS1 KIF24 DICER1 KAT2B IL2RA TPD52L1 CDK7 NFATC2IP PDLIM1 CTNNB1 PPP3CA BRAF MIS18A FAM3C MLH1 SIVA1 ITGB5 DRAM1 PRELID1 MAP2K6 PPP1CC IGF1R CCDC80 SH3BP4 TFAM MSH2 PDE6A STRN3 ITGB4 MMP13 SEMA3C ABCC1 SCMH1 MYO1C NOS2 PPP1R13B CHMP4C PRKAB2 COXFA4L2 SHISA5 IGFBP2 AR NR0B2 SGTB CCND1 TGFBR2 SLC66A3 EBAG9 TNFSF10 MAP2K2 GLIPR1 PLXNB2 CSK CARHSP1 TGFA APOE EPS8 DDB2 TGFB1I1 BCL3 FKBP1B RFC4 UNC5B PARD6B PPM1A PSEN2 CDH1 DDIAS CAT COL3A1 IFI35 ADA ZNF24 TAGLN2 POLD2 RBL1 MRPL46 IL1B TWIST1 PTPN11 FAS CTSB CAV1 ARHGEF2 LPP DAPK1 EGFR PROM1 EI24 CASP4 PMEPA1 CKAP2 CD47 BIRC3 RAD23A SH3BGRL2 JMJD1C PRKAB1 HERC5 FKBP5 DDIT3 FOS ABCB1 ASS1 ID2 PTPN6 EIF2B1 SFPQ DCLRE1A PACSIN1 ANKH CDKN1B PTPN12 ZAP70 GNL3 CHUK PIGF BHLHE40 DTX1 PTPRA NR2F1 SNAI2 LATS2 MYBL1 RALY PURA SMAD7 MAP2K7 PHKG1 PPARD LIF ERCC5 GLRX GATA1
Column: pone.0036940.s004.xlsx-Sheet0-Unnamed_1
Caption: List of P53 target genes.(XLSX)  Click here for additional data file

Paper: PMC3352864
